Source: Rummagene, which extracts columns of genes from supplementary tables. Genes are given as human symbols even where the study used another organism, and not in the table's order.

Genes (6): BIRC2 CEP126 MMP12 OR11L1 OR56A1 RP1
Column: nihpp-2023.10.04.560901v2.nxml-Table_1-Gene

Paper: PMC11071285
